Gene lists read by software from the paper's tables and supplementary files (Rummagene). Names were converted to human gene symbols, whatever the organism studied; row order is not kept.

Genes (56): NOD1, IL18, ACTB, IL6, IL15, ACTA2, RIGI, TICAM2, CD14, LY96, LDHA, IL2, STAT1, NLRP3, STAT3, CXCR4, FAS, CD80, IL1A, NOD2, MEFV, IRF1, MAPK8, TNF, CD4, IL1R1, IL10, GATA3, CCR5, MPO, CD28, TLR4, ITGAM, IL1B, IRF6, GAPDH, STAT6, CD1A, CD1D, LBP, CD86, IFNG, CCL2, TLR3, PTGS2, IL4, STAT4, TLR6, RORC, TLR2, CXCL8, CRP, TRAF6, MAPK14, RAG1, C3
Column: v1.xml-Table_2-Symbol

Genes (79): FAS, RIGI, CD1D, C3, NONO, MPO, STAT6, NOD2, CCR5, ACTA2, CD40LG, IL5, LYZ, IL1B, IL17A, CD209, MAPK14, IL15, IL2, IRF6, CCR4, LY96, STAT1, IRAK1, RORC, MBL2, TRAF6, IL13, CCR6, MAPK8, IL10, CD1A, CD4, CCR8, TNF, ITGAM, MEFV, IL1R1, MIF, TLR2, IL6, CXCR3, IFIH1, IL18, GAPDH, IL4, IRF1, CD28, GATA3, CCL2, TLR3, CRP, CD40, ACTB, TICAM2, TLR6, MAPK1, CXCL8, STAT3, IFNG, NLRP3, CD14, CD80, CD86, CCL3, TLR4, RAG1, TLR1, JAK2, IL1A, NOD1, LBP, LDHA, TYK2, MX1, STAT4, ITGB2, CXCR4, MAPK3
Column: v1.xml-Table_2-Gene_name; v1.xml-Table_3-Day_5; v1.xml-Table_3-Unnamed_2

Paper: PMC4920730
